Paper: PMC6199874
Source: Rummagene, which extracts columns of genes from supplementary tables. Genes are given as human symbols even where the study used another organism, and not in the table's order.

Column: DM2018-3215958.nxml--Gene
Caption: were downregulated. Besides, 15 hub genes with a high degree of connectivity were selected (**Table 1**)  Top 15 hub genes with higher degree of connectivityTP53TOP2ACDK1PHLPP2DLG4CCNB1MYCCDC20CCNA2NDC80AURKABIRC5CCNB2KIF11MAD2L1
Genes (15): AURKA, BIRC5, CCNA2, CCNB1, CCNB2, CDC20, CDK1, DLG4, KIF11, MAD2L1, MYC, NDC80, PHLPP2, TOP2A, TP53
